Paper: PMC3837599
Gene lists read by software from the paper's tables and supplementary files (Rummagene). Names were converted to human gene symbols, whatever the organism studied; row order is not kept.

Column: jcmm0014-0103.nxml--Markers
Caption: of which is largely used for their description: CD73+, CD44+, CD105+, CD90+ and CD146+ (**Table 1**)  Markers expressed by BM non-haematopoietic stem and progenitor cellsGD2Stro-1α-SM actinSSEA4VEGF-R2HlA-IICD14CD18CD29CD31CD34CD36CD44CD45CD49aCD49bCD49cCD49dCD49eCD51CD54CD56CD73CD80CD90CD105CD106CD133CD140bCD144CD146CD166CD200CD271
Genes (23): ALCAM, CD14, CD200, CD34, CD36, CD44, CD80, CDH5, ICAM1, ITGA1, ITGA5, ITGAV, ITGB1, ITGB2, MCAM, NCAM1, NGFR, NT5E, PECAM1, PROM1, PTPRC, THY1, VCAM1
